Paper: PMC12098833
Source: Rummagene, which extracts columns of genes from supplementary tables. Genes are given as human symbols even where the study used another organism, and not in the table's order.

Column: 41392_2025_2252_MOESM1_ESM.docx-3-Antibody
Genes (10): PTPRC, NCAM1, CD8A, CD4, CD14, CD83, SELL, IL7R, CD163, CD86
